Source: Rummagene, which extracts columns of genes from supplementary tables. Genes are given as human symbols even where the study used another organism, and not in the table's order.

Genes (18): ABCA1 ADAM10 APOE BIN1 CD2AP CD33 CLU CR1 EPHA1 INPP5D JCAD PICALM PLD3 PSEN1 PSEN2 PTK2B SORL1 UNC5C
Column: BMRI2018-1483791.nxml--Unnamed_1
Caption: of which the higher age group accounts for the larger proportion [9]. According to 20**1**  Genetic factors involved in ADR47H (Variant of TREM2)KIAA1462APOE ε4P21SORL1PSEN1PSEN2CLUABCA1CR1CD33MS4ABIN1CD2APPICALMEPHA1INPP5DPTK2BSLC24A4/RIN3ADAM10PLD3UNC5C

Paper: PMC6077677
